Paper: PMC9822106 (part 156 of 178)
Source: Rummagene, which extracts columns of genes from supplementary tables. Genes are given as human symbols even where the study used another organism, and not in the table's order.

Column: pcbi.1010761.s009.xlsx-Fib_GEMs-V2717
Genes (17): CASC3, TAF1A, AZI2, UBR2, PRMT9, RNASEK, TLR7, MDM4, LYNX1, KDM5D, MMS22L, ATOSB, MAP1LC3A, MLYCD, ZNF227, CTSO, CDKAL1

Column: pcbi.1010761.s009.xlsx-Fib_GEMs-V2718
Genes (17): ABR, ZNF263, JUN, CKLF, KCTD7, KIN, NCK2, ZNF155, TTBK2, DGKH, ZNF507, PURB, ZNF644, RBM43, NVL, ID2, MMP11

Column: pcbi.1010761.s009.xlsx-Fib_GEMs-V2719
Genes (15): RAP2C, PLTP, RPS6KA5, CCR10, PPM1M, FAM199X, THAP2, SGSH, ADAMTS6, ASGR1, KLK1, B3GNT7, ZCWPW1, NBL1, RNF113A

Column: pcbi.1010761.s009.xlsx-Fib_GEMs-V2720
Genes (17): FBXO44, RAPGEF2, GALNT11, TNK2, IL1R1, LAMC2, APOL3, HECA, STEAP4, ATF7IP, ISG15, PI3, TAS2R14, CPSF7, SMYD4, WDR44, EDEM3

Column: pcbi.1010761.s009.xlsx-Fib_GEMs-V2721
Genes (17): STRIP1, PHF12, IFI44L, C1orf21, SGK1, SFR1, RAPGEF2, GNLY, THAP6, DPF2, PID1, ZNF573, GZMB, DAGLB, CCDC144A, MEOX1, XPC

Column: pcbi.1010761.s009.xlsx-Fib_GEMs-V2722
Genes (16): GTPBP1, TIFA, ADAM28, UNK, PARP8, MARK2, MKNK1, APP, DLG4, ACTB, PKIB, VCL, TXNRD1, APLNR, ZSWIM1, APOBEC3D

Column: pcbi.1010761.s009.xlsx-Fib_GEMs-V2723
Genes (17): SMIM8, CASP2, FUOM, SCT, ZNF721, TCTA, RARA, IST1, RNF39, COL7A1, RC3H1, TMEM229B, ADAMDEC1, NR4A3, TTC21B, HIGD1B, CEP250

Column: pcbi.1010761.s009.xlsx-Fib_GEMs-V2724
Genes (18): CA5B, ST3GAL1, PRKACB, SERPINH1, TXNIP, CGRRF1, KRT80, CHD1L, MBD6, ZNF512, GALNT7, P4HTM, SLC16A7, ZC3H18, USP20, ASF1A, PPM1M, CEBPD

Column: pcbi.1010761.s009.xlsx-Fib_GEMs-V2725
Genes (18): TLE1, IKBKB, DERL3, SHTN1, MAP1LC3A, TIFA, ITCH, EOMES, SOD3, AP1G1, TRPM7, ZNF439, HSD17B7, TRAPPC11, KCTD18, ZNF577, SLC33A1, TMEM88

Column: pcbi.1010761.s009.xlsx-Fib_GEMs-V2726
Genes (18): CBLL1, ATP8A1, IDE, PPIP5K2, COL5A2, ASB1, EME2, CSF1R, FTH1, ZNF200, RNF44, STK38, WDR59, ZNF785, AKAP8, TDRD3, WDR48, ZBTB49

Column: pcbi.1010761.s009.xlsx-Fib_GEMs-V2727
Genes (16): POLR3E, SLC7A6, WDR59, CNST, COQ7, ACLY, ANKRD36, DSTYK, IFFO1, PLEKHF2, NRP1, CCDC14, LIMA1, ZNF320, TANGO6, PPM1D

Column: pcbi.1010761.s009.xlsx-Fib_GEMs-V2728
Genes (19): LTC4S, AFTPH, WARS1, PTCH2, FLVCR2, TIA1, FMR1, KBTBD7, AQP1, PYROXD1, RIC3, SGK3, HSPB8, YTHDF3, ZNF761, GEM, ZMAT3, ETNK1, TCIM

Column: pcbi.1010761.s009.xlsx-Fib_GEMs-V2729
Genes (14): MOSPD2, TNFRSF25, SH3BP2, AGL, EAF1, TMEM33, ZNF362, ULK4, TAF6L, METAP1D, PBXIP1, SERPINE2, ME2, SSX2IP

Column: pcbi.1010761.s009.xlsx-Fib_GEMs-V2730
Genes (16): TIMP3, RECK, KLHL18, ZNF181, STAMBPL1, UGGT1, FAM162B, IRAK3, ARL14EP, SRGN, WNT2, FASTKD5, FSTL1, CREM, ZNF514, ZMAT3

Column: pcbi.1010761.s009.xlsx-Fib_GEMs-V2731
Genes (15): STAB1, MIA3, ZNF275, TDRD7, ADAM12, ALG13, CHML, XYLT1, SLC60A2, FMNL3, EED, GMEB2, ADAT1, SFN, MRGPRF

Column: pcbi.1010761.s009.xlsx-Fib_GEMs-V2732
Genes (19): NPTN, INTS6L, HBA1, COX18, AGL, SNX30, PLAT, CD24, NUMA1, NPEPPS, KLF11, PELI1, GSK3B, SGTB, U2AF1L4, CCDC14, R3HDM2, NEMP2, B4GALT1

Column: pcbi.1010761.s009.xlsx-Fib_GEMs-V2733
Genes (18): PDZD8, AKAP11, MFGE8, CTSZ, SLC2A1, EPB41, SMPD1, SLC71A2, ZBTB1, PRKACB, CTSO, ADAT2, PHC2, TET3, TMEM200A, LENG8, RAD54L2, RGS1

Column: pcbi.1010761.s009.xlsx-Fib_GEMs-V2734
Genes (17): ZBTB21, SOD2, ZNF12, SERTAD2, ZMAT3, SHLD2, ACOT4, DOP1B, ZNF675, ZNF644, FXYD6, TRIM41, CUL9, TM4SF1, ADH7, TRIM14, ZNF518A

Column: pcbi.1010761.s009.xlsx-Fib_GEMs-V2735
Genes (19): PCDH12, ZZEF1, ARHGEF6, GAB2, RRM2B, NREP, OTUD7A, CD52, NAIF1, SLC35A3, ANKRD42, ANKRD22, C1QC, GRB10, ZSCAN26, SPATA6, ZCCHC8, FRZB, COL6A3

Column: pcbi.1010761.s009.xlsx-Fib_GEMs-V2736
Genes (19): PRSS27, LPCAT4, HGS, PPP6R2, CASP10, DLC1, ABHD17A, CLDN4, NBR1, ZNF548, IGFLR1, CD83, NFIL3, ARHGAP18, CR1, S100A7, CD9, NPEPPS, PARD6A

Column: pcbi.1010761.s009.xlsx-Fib_GEMs-V2737
Genes (16): PATL1, POLR2J2, LRRC37B, ZGLP1, GTF2B, ZNF783, TNFAIP6, TGFBR3L, PIK3C2A, RETN, PTPN12, FPR1, ZNF155, PPP1R9B, HES1, GOLGB1

Column: pcbi.1010761.s009.xlsx-Fib_GEMs-V2738
Genes (18): EPHA4, MFHAS1, SELENOO, MAP3K10, POU2F1, EMP2, PLEKHF2, RIT1, NIBAN1, AQR, AKAP12, POLR1F, ARNT, TNFRSF21, MYADM, MAP2K6, CNEP1R1, FIG4

Column: pcbi.1010761.s009.xlsx-Fib_GEMs-V2739
Genes (16): AQP1, PTBP2, RHBDF2, ITK, SFSWAP, CBLL1, SEC16A, KIDINS220, FBXO32, MROH8, SMCR8, UBXN7, ABCA5, CLDN1, MDK, INO80B

Column: pcbi.1010761.s009.xlsx-Fib_GEMs-V2740
Genes (14): MKI67, CNOT11, ASNS, HPS4, KLF7, STXBP3, MAPK8IP3, GALNT10, PARP12, GDPD5, ENO2, PRKD3, ZNF274, ZKSCAN2

Column: pcbi.1010761.s009.xlsx-Fib_GEMs-V2741
Genes (16): LCOR, SPG11, TARS3, PTGDR, KLHL26, NBL1, PDZD4, SPNS3, FOXO3, TOB1, CUL9, NAA30, ZNF180, BRWD3, TMEM71, FCGR2A

Column: pcbi.1010761.s009.xlsx-Fib_GEMs-V2742
Genes (17): IRF9, ARHGEF26, DNAJC16, FAM76A, RAB33A, BBS2, PLB1, AP1AR, ATOSB, ZC3H4, ZDHHC21, HHAT, ABCA2, FBXO44, SIRT1, DUSP18, ARMCX5

Column: pcbi.1010761.s009.xlsx-Fib_GEMs-V2743
Genes (16): RHBDD1, RLN2, CNOT9, OSBPL7, OSGEPL1, PAQR3, SPRR3, YJU2B, PDGFB, RND3, NRAS, H2AZ1, GPANK1, JUNB, SUSD6, XYLT1

Column: pcbi.1010761.s009.xlsx-Fib_GEMs-V2744
Genes (16): AGTPBP1, EPHA4, IFT38, DCAKD, TRAF6, SETDB1, VPS54, BDP1, USP22, MEF2C, IL12RB1, MX1, GABARAPL1, ARAP3, MID1IP1, SERINC2

Column: pcbi.1010761.s009.xlsx-Fib_GEMs-V2745
Genes (18): STMN1, SH3BP2, SPP1, SLC11A1, SLC37A3, KLHDC4, STX12, CCL19, NEXN, ABCA1, EGR2, MTERF2, FANCA, BTLA, PPP2R2B, DCAF1, NOL12, PRR14

Column: pcbi.1010761.s009.xlsx-Fib_GEMs-V2746
Genes (16): LETM2, CXCL16, OAF, NFYA, UVSSA, ALDH5A1, IGFBP2, WDR7, CBLB, NOCT, MAP1B, HEATR1, CATSPER2, SYMPK, DCP2, MPP1

Column: pcbi.1010761.s009.xlsx-Fib_GEMs-V2747
Genes (18): CLEC16A, ITGB2, CREB3L2, CTSC, CAMTA2, MMRN2, ARID2, GMEB1, TFF3, SPINT1, CTSK, PRSS8, PRF1, CNOT10, RTKN2, TGFBRAP1, SERP2, ARMC8

Column: pcbi.1010761.s009.xlsx-Fib_GEMs-V2748
Genes (16): PDLIM3, DENND4A, RMDN2, HES4, FCRLB, SMC1A, FCAR, INTS6L, CRLF3, H3-5, AQP1, STRN3, DCP2, GNB4, FBLN1, GEMIN7

Column: pcbi.1010761.s009.xlsx-Fib_GEMs-V2749
Genes (17): CUL5, PLAC9, HSD11B1, TSLIG3C, CNTRL, IFIT3, MFHAS1, ARB2A, TRAF6, ZIK1, IL4I1, SLN, FHOD1, SLX4, WRN, CLASRP, DZIP3

Column: pcbi.1010761.s009.xlsx-Fib_GEMs-V2750
Genes (16): CLEC2D, POGZ, CPNE8, GCA, ZNF770, NCOA7, RBM41, PLXND1, BRWD3, RPS6KA4, STRADB, USP12, SMCR8, USP35, GPR137B, IRF7

Column: pcbi.1010761.s009.xlsx-Fib_GEMs-V2751
Genes (15): RASD1, ZNF680, HSPH1, SERPINB5, MMP19, EIF5A2, ZNF277, PLEKHG2, SGSH, SLC16A10, CMTR1, JAK3, NTRK2, IER5, YTHDF1

Column: pcbi.1010761.s009.xlsx-Fib_GEMs-V2752
Genes (17): SYTL3, BLTP2, ZFAND4, GSN, SIPA1L3, IKBKB, GEM, CXCL16, SLC35E1, ALKBH6, USP51, MAN1A1, HELZ, SLFN11, CPNE2, PABIR3, KRI1

Column: pcbi.1010761.s009.xlsx-Fib_GEMs-V2753
Genes (15): SLC35E2B, FOLR3, ZNF397, FOS, CCND1, H2BC5, ZNF345, EHMT1, CDKN2AIP, RORA, RBM10, ZNF92, DNAJB4, RIT1, PILRB

Column: pcbi.1010761.s009.xlsx-Fib_GEMs-V2754
Genes (17): TUBGCP4, ZNF597, ZNF211, EGLN1, CLOCK, ERO1B, ZNF248, CDH11, ING1, STARD3, SUN1, POGZ, GOLGB1, NEDD1, RAF1, ZNF251, TFPI2

Column: pcbi.1010761.s009.xlsx-Fib_GEMs-V2755
Genes (17): NBPF3, HSD17B7, PBX2, ZNF605, SGTB, ZNF525, CLDN15, FAM13A, NAA16, ETV6, CFAP20, CTBS, EXOC6, ZNF101, ZNF80, TNFRSF25, RAB21

Column: pcbi.1010761.s009.xlsx-Fib_GEMs-V2756
Genes (17): RP9, GRK5, FBLN2, HP, PASK, HSPA2, STXBP2, PYROXD2, SPATA13, PGBD4, PPM1L, ZXDC, MZF1, ZC3H7A, MLLT6, TEP1, KDM5C

Column: pcbi.1010761.s009.xlsx-Fib_GEMs-V2757
Genes (16): PIK3CD, DIP2A, CKM, C19orf47, NR4A1, CFH, EXOC2, MALT1, GAN, IRAK2, TARS3, ZBTB38, ZNG1E, RASGEF1B, SLC45A3, POFUT4

Column: pcbi.1010761.s009.xlsx-Fib_GEMs-V2758
Genes (17): CTSC, BTLA, ANKMY1, PGBD2, VCAM1, CEBPD, CHFR, PRKCE, SLC6A16, BLM, ATP10D, ZFYVE27, H6PD, ATP11B, KLF11, U2AF1, FBXO34

Column: pcbi.1010761.s009.xlsx-Fib_GEMs-V2759
Genes (17): KIF21B, ARMCX3, GAB3, CCL28, CCNL2, SLC30A4, PAFAH2, EDEM3, ZNF786, DDX10, MXRA8, KANSL3, GPX1, INO80B, WDR26, FBF1, MCRIP2

Column: pcbi.1010761.s009.xlsx-Fib_GEMs-V2760
Genes (17): RAB3GAP1, AGR2, NOTCH3, ZBTB25, EDN1, NT5C2, APOBEC3D, CTSC, ARFGEF1, WDR76, RBM22, CCNG2, RHOU, SPATA2L, SERPINA1, NPDC1, RNF220

Column: pcbi.1010761.s009.xlsx-Fib_GEMs-V2761
Genes (18): ZNF516, POMT1, SPSB2, SPON2, ZNF785, CPAMD8, RNASE1, SLC35E2B, DUSP22, TMEM127, AP3M1, CCDC126, PPP1R3B, AGR2, NCBP3, AGK, YPEL2, MAFB

Column: pcbi.1010761.s009.xlsx-Fib_GEMs-V2762
Genes (16): PHC2, ELMO2, EML4, SFN, PLIN2, SUSD6, SLC43A1, PPP1R12C, NOL10, DDX51, BEX3, HDAC4, DIP2B, CREBBP, POLH, GNPAT

Column: pcbi.1010761.s009.xlsx-Fib_GEMs-V2763
Genes (16): PRKD3, TMEM131, FCRLB, NFIL3, VPS53, RNF122, CCPG1, ATP8B4, GZMK, SIDT2, SETDB1, BCDIN3D, SGSH, RHOV, TNKS2, DENND4B

Column: pcbi.1010761.s009.xlsx-Fib_GEMs-V2764
Genes (16): RAB3GAP1, KRI1, SAMD4A, KBTBD2, TNFAIP2, CLU, CAPN15, ARID1A, SCIMP, PPP3CB, ZNF212, FHL3, STK39, POLR2J2, LIMK1, ZNF703

Column: pcbi.1010761.s009.xlsx-Fib_GEMs-V2765
Genes (16): VPS41, GPRASP1, SLC51A, FYCO1, ZNF562, ZNF251, LIN7A, STRADA, BAMBI, CIITA, STAT5B, PPP6R2, JCHAIN, HELB, CKAP4, CRISPLD2

Column: pcbi.1010761.s009.xlsx-Fib_GEMs-V2766
Genes (15): AXIN1, KDM2A, FURIN, WDFY2, PLA2G7, ZHX3, MGRN1, DIO2, RNF6, SPATA33, MIB1, CERK, SHLD2, LPIN2, CACNB1

Column: pcbi.1010761.s009.xlsx-Fib_GEMs-V2767
Genes (16): MAP3K10, CCDC9, IL24, TMEM170B, PTPRG, ZDHHC17, VTI1A, ACSL4, JUNB, ATP6V1B2, TRIM21, NIPAL3, TNRC6A, ZNF254, USP4, IFIT2

Column: pcbi.1010761.s009.xlsx-Fib_GEMs-V2768
Genes (18): AKAP8L, ZNF529, PRKCA, PRSS22, TSC22D2, DCAF1, TSHZ3, FAM169A, ZNF875, WDR5B, MAML2, ALG13, TSPOAP1, STC1, APBB3, AREL1, ING1, ANKAR

Column: pcbi.1010761.s009.xlsx-Fib_GEMs-V2769
Genes (16): TGFBR3, ARL4A, WDR27, DGKD, THEM4, SLC26A2, SNAPC4, ZNF331, PILRB, PLAUR, ERN1, CORO1C, SLC2A4RG, CUL5, SDR42E2, MED16

Column: pcbi.1010761.s009.xlsx-Fib_GEMs-V2770
Genes (17): PCYT2, AP4S1, IL1R2, NOL9, FGFR1, CGAS, ZNF512, INSR, FBRSL1, MFAP4, FEZ1, SPRR2D, MYD88, TCTA, FOSB, ETS2, AP1S2

Column: pcbi.1010761.s009.xlsx-Fib_GEMs-V2771
Genes (19): USP28, DAB2, C20orf204, ANKFY1, ZBTB40, FCHSD1, DGCR6, FCRLB, BRWD3, KIN, LRRC58, CCDC174, CNOT10, NAIF1, MYO6, GOLM2, NOXA1, ALDH1A3, NEK9

Column: pcbi.1010761.s009.xlsx-Fib_GEMs-V2772
Genes (17): C1orf174, BICRAL, LENG1, SYNM, EFHC1, NACC2, TNFRSF4, FANCB, KMT5B, NBPF11, DHX57, PI4KA, LIX1L, CDS2, EXOC4, EEF1G, ADH7

Column: pcbi.1010761.s009.xlsx-Fib_GEMs-V2773
Genes (18): GTPBP2, NPRL3, RBBP5, DYNLL2, DHX40, ANTXR2, RRAD, TMCC3, FES, TCEANC, PLA2G6, HNMT, ZNF75A, TENT5C, FOXO1, NEIL2, RGS13, ATXN1L

Column: pcbi.1010761.s009.xlsx-Fib_GEMs-V2774
Genes (16): RHCG, RSAD2, ARSB, TLR1, ORC2, SRD5A3, IER3, CTDP1, NR3C1, S100A16, RASA2, QTGAL, RELCH, NFIB, UHRF2, INPP5B

Column: pcbi.1010761.s009.xlsx-Fib_GEMs-V2775
Genes (18): MTMR9, SOS1, PILRA, PHKG1, CCDC191, ARHGEF7, HPS4, LACTB, EML2, MTERF1, NOSTRIN, ZFHX3, RNF157, DUSP5, PLXND1, UBR5, DYNC2I1, H4C5

Column: pcbi.1010761.s009.xlsx-Fib_GEMs-V2776
Genes (18): PSCA, LYRM1, CSF3, ALG13, ZBTB25, SLFN12, METTL18, ZNF600, KBTBD3, BCAS3, GNAQ, SEMA4A, COP1, ZNF517, FAM162B, RNF39, PRPS1, TMEM88

Column: pcbi.1010761.s009.xlsx-Fib_GEMs-V2777
Genes (17): BBS9, NR1D2, ARL17A, VIRMA, CCR7, ABAT, ZNF304, MAGIX, NPIPA1, CRKL, ZNF267, ITPRID2, CPM, FCSK, YTHDF3, NHERF2, SAA1

Column: pcbi.1010761.s009.xlsx-Fib_GEMs-V2778
Genes (17): ZNF212, ZNF597, OTUD7A, LEAP2, CKLF, CD36, HECTD4, WNT10A, SPTLC2, WDR5B, AFF3, TADA2B, CD40, IL13RA1, ZSWIM4, MAP2K6, BHLHE40

Column: pcbi.1010761.s009.xlsx-Fib_GEMs-V2779
Genes (16): MTG1, KDM2B, PHTF2, ZNF597, PRMT7, MED15, SPAST, SAXO6, PWWP2A, SCAF4, RNF170, FHIP1B, CEP250, HOOK3, PTPRG, GAPT

Column: pcbi.1010761.s009.xlsx-Fib_GEMs-V2780
Genes (16): KIF5C, INTS1, OLFML2B, FRAT2, CLSTN1, DGKD, ZNF410, EGR1, METTL8, IER5L, LAMA4, CUL9, SUZ12, FCHO1, RNF130, PPP2R5E

Column: pcbi.1010761.s009.xlsx-Fib_GEMs-V2781
Genes (18): FBXL20, ZNF841, DLG4, ATE1, MYL11, NATD1, NUPR1, COG5, ZBTB14, ANKZF1, MON2, CCDC152, MT1F, KDM5C, NOXA1, UNK, UNKL, CD101

Column: pcbi.1010761.s009.xlsx-Fib_GEMs-V2782
Genes (18): ELL, ZFP14, GXYLT1, RAB5B, CCR1, QTMAN, ABCA5, KLHL15, GAB2, URI1, RASA3, TRMT10C, S100P, SH3YL1, LRRC8D, KBTBD8, C11orf96, ATG9B

Column: pcbi.1010761.s009.xlsx-Fib_GEMs-V2783
Genes (18): CCRL2, RSAD2, ZNF121, HIF1AN, CPA5, ASCC3, RHOBTB3, LFNG, ZNF276, F8, CARD11, PGF, FBXO32, RAB1B, CKB, DPYD, DOK3, NPL

Column: pcbi.1010761.s009.xlsx-Fib_GEMs-V2784
Genes (14): NATD1, RNF43, SHLD1, RGS2, IKZF5, VPS41, TMEM200A, ZNF141, RPRD1A, PFKFB3, HERC6, GMFB, TRIB3, SOCS3

Column: pcbi.1010761.s009.xlsx-Fib_GEMs-V2785
Genes (14): CXorf38, KDM2A, KIFC2, SAMD8, PARP12, SRCAP, SGMS1, UBASH3B, MICU2, SMAD5, ZNF256, TLE4, APOOL, KIF2A

Column: pcbi.1010761.s009.xlsx-Fib_GEMs-V2786
Genes (18): TCAP, GPATCH2L, LPGAT1, S100A4, KLHDC1, ENO2, CTBP1, ERAP1, ZNF180, RUNX2, EMSY, MSC, SLAIN1, CASS4, TIAM1, RDH10, TMEM65, HELZ2

Column: pcbi.1010761.s009.xlsx-Fib_GEMs-V2787
Genes (17): FOXO3, CAPN3, USP9X, RB1, FLVCR2, ZFAT, ZBTB43, HIPK1, DYNC2I1, GPHRB, PCID2, KBTBD3, CYB5D2, POLRMT, ZNF10, SERPINB2, ZNF571

Column: pcbi.1010761.s009.xlsx-Fib_GEMs-V2788
Genes (17): CLASP2, HELQ, ANGPTL4, CAPN10, MCM3AP, SETD2, CCL2, IREB2, ABRAXAS1, RCOR1, TRAPPC11, RNF144B, POGLUT1, RAB1B, CLSTN3, WDR76, ZFYVE28

Column: pcbi.1010761.s009.xlsx-Fib_GEMs-V2789
Genes (15): RARRES2, ANKRD52, HMGB2, PPP3CB, TTC31, PRPS1, RRAD, MAML3, DDHD2, KIAA1143, DAB2, KAT8, FAM167B, DOP1B, ABHD10

Column: pcbi.1010761.s009.xlsx-Fib_GEMs-V2790
Genes (15): ANKRD36C, CRKL, TFPI, SMURF2, TBC1D15, LACTB, TPM2, ATOSA, ST6GALNAC3, ZDHHC6, NAA30, HMGCR, FANCB, ACTN1, INTS4

Column: pcbi.1010761.s009.xlsx-Fib_GEMs-V2791
Genes (16): ZNF585A, P4HA2, WDR83, TTC32, GGT5, LCORL, ATP7A, G0S2, HBA1, CRABP2, SOX9, ANKZF1, SENP3, UBR3, PLBD1, WDFY2

Column: pcbi.1010761.s009.xlsx-Fib_GEMs-V2792
Genes (16): SLC9A8, KIF5C, SLC2A13, GSR, GDPD1, EML4, CPNE5, URI1, MYO5A, PPP1R14B, ZNRF2, CAPN15, RCN3, SNX13, ANKRD27, SCAMP1

Column: pcbi.1010761.s009.xlsx-Fib_GEMs-V2793
Genes (18): PITPNM1, NPW, CRCP, NUP153, MTM1, FZD3, NABP1, ACP6, ARID1A, CAVIN1, PTGES, CCDC142, MYCL, MICAL1, SRGAP2C, MMP9, SLC35E1, S100A2

Column: pcbi.1010761.s009.xlsx-Fib_GEMs-V2794
Genes (17): APPL1, SLC38A9, AUTS2, HOXB2, SMG7, RPA4, DPF2, DGKD, SMCR8, INPP5A, ZNF181, SKIC3, CACNB1, RLN2, PRKAR2A, ZNF605, ZMYM6

Column: pcbi.1010761.s009.xlsx-Fib_GEMs-V2795
Genes (16): IQSEC1, APBB3, UVSSA, SCRN2, SLC25A36, AP3M2, CHM, GTPBP10, COXFA4L3, PEX1, GMEB2, CFP, ZBTB49, MAN2A2, ATF2, THBS2

Column: pcbi.1010761.s009.xlsx-Fib_GEMs-V2796
Genes (16): APOBEC3G, IKZF2, CCDC174, MCF2L2, HSPA2, RBP7, SLC2A11, URI1, PHKG1, METTL22, TLE3, SOCS7, BLOC1S3, ASXL1, HHEX, GMIP

Column: pcbi.1010761.s009.xlsx-Fib_GEMs-V2797
Genes (16): CD7, USP32, HELB, SERPINB3, SPIDR, ETS2, TMOD2, KCNA3, ASCL2, KLF2, ZNF559, ATXN7L3B, ATG2A, IL10, MEF2C, RPS3A

Column: pcbi.1010761.s009.xlsx-Fib_GEMs-V2798
Genes (15): ADNP, CUL2, TMEM71, ANAPC1, ZNF318, ZBTB25, NGLY1, PSTPIP2, MMEL1, SCX, LAMB2, MKLN1, RHOT1, TMX3, SLC6A6

Column: pcbi.1010761.s009.xlsx-Fib_GEMs-V2799
Genes (14): DLG4, TRAF3, FOXK1, A2ML1, ORAI2, SCAPER, TET3, DUSP16, GGT5, MED16, SGTB, MAML1, TNRC6A, HAGHL

Column: pcbi.1010761.s009.xlsx-Fib_GEMs-V2800
Genes (19): GABBR1, ZNF865, NR3C1, ANKMY1, ZNF665, ZMYM6, DYSF, YY2, COG8, CEP250, CDH11, PRDX1, IGLL5, TFEB, FBXO44, GGT5, TOM1, LYSMD3, H1-4

Column: pcbi.1010761.s009.xlsx-Fib_GEMs-V2801
Genes (17): ZNF790, MED13L, ZNF784, MAST3, SP3, TET3, PDZK1IP1, CPPED1, SLC2A6, MROH8, ATG14, ZNF12, GADD45A, SERPINA1, UBXN11, HDAC10, TFCP2

Column: pcbi.1010761.s009.xlsx-Fib_GEMs-V2802
Genes (18): RFESD, AGER, FMO5, IST1, BTBD7, WDFY2, KLHL28, TNKS2, POMC, GAS1, STRADA, ZNF440, RNF103, CDK12, LYRM1, ZNF211, ZNF92, ZNF514

Column: pcbi.1010761.s009.xlsx-Fib_GEMs-V2803
Genes (17): AMMECR1, ZCCHC7, EPM2AIP1, ERO1B, FRAT1, MAL2, RAB12, XIAP, MROH8, NDRG2, EML2, TMEM191B, FGD4, INTS3, MGST2, NOL10, SETD1A

Column: pcbi.1010761.s009.xlsx-Fib_GEMs-V2804
Genes (13): MITF, ANKRD22, MAP4K5, VPS41, PHLDA1, ADNP, FAABTP, ZNF280C, LRRK2, APOOL, DHX38, GGA3, NBPF12

Column: pcbi.1010761.s009.xlsx-Fib_GEMs-V2805
Genes (16): PPP1R3D, PCNX1, HIC2, ARID2, USP47, MON1B, USP12, OPA1, RNF38, LIX1L, SPAG9, MRPS24, CRACR2A, ITGAX, GPD1L, DGKH

Column: pcbi.1010761.s009.xlsx-Fib_GEMs-V2806
Genes (15): FAR1, NUP107, TSLIG3C, FMNL3, TRIM59, ZNF654, CDADC1, IL23A, GSTM3, ZNF549, PTAR1, LYN, DAPK2, NPL, SEC24A

Column: pcbi.1010761.s009.xlsx-Fib_GEMs-V2807
Genes (16): MON1B, IGFBP4, SCLT1, RMND5A, TPRN, ANO9, FAM174B, YPEL4, ACSM3, FABP5, FXYD3, DGCR6, UBXN11, PXK, SENP6, H2BC21

Column: pcbi.1010761.s009.xlsx-Fib_GEMs-V2808
Genes (14): VPS13C, ZBTB49, DHX37, B4GALT1, DHX34, TNF, SMAD9, CAVIN1, NDOR1, CXCL11, MYBL1, CLASP1, C3AR1, UBE2W

Column: pcbi.1010761.s009.xlsx-Fib_GEMs-V2809
Genes (16): DOCK10, GLUL, AK9, NTHL1, FCER1G, VEGFA, WDR37, EID2B, NSF, SOBP, PLB1, ANKRD52, EFR3A, ARAP3, SAA2, SULT2B1

Column: pcbi.1010761.s009.xlsx-Fib_GEMs-V2810
Genes (16): LINS1, NAPB, CWC25, MAP9, SETDB2, VPS13D, PYROXD1, UBQLN2, MROH8, RPS6KB1, ANXA1, ZNF573, ATF7IP, GTPBP1, SYS1, RFX2

Column: pcbi.1010761.s009.xlsx-Fib_GEMs-V2811
Genes (17): TNRC6A, CXorf38, FRMD8, FRMD4B, PMAIP1, FRY, SLC4A7, TRABD2A, DIDO1, ZNF397, PWWP2A, PCDH9, ZNF134, GIGYF1, CHST15, ZNF862, SLC7A6OS

Column: pcbi.1010761.s009.xlsx-Fib_GEMs-V2812
Genes (17): NAB1, PLEKHA2, GPR15LG, AEBP2, SYNGR1, TDP1, RELL2, NAMPT, NXPE3, LRBA, NFATC2IP, POLG, TAF1C, SMAD3, SKIC2, KRT80, RFESD

Column: pcbi.1010761.s009.xlsx-Fib_GEMs-V2813
Genes (16): PCYT2, DUOXA2, NUFIP2, EIF3C, SEMA4F, MNT, IL6R, METTL4, RHOU, SESN1, MCM3, KAT6B, STX12, ARPIN, MFSD8, CXXC1

Column: pcbi.1010761.s009.xlsx-Fib_GEMs-V2814
Genes (18): NOL10, STX1A, TDRD7, PECAM1, MARCKS, CLDN1, USP24, RTP4, SRCAP, MKLN1, ASPHD2, JADE1, FBXO44, HSPA1A, EPB41, REC8, KDM5D, MDK

Column: pcbi.1010761.s009.xlsx-Fib_GEMs-V2815
Genes (17): CFD, AKTIP, P2RX7, PNMA5, TCEAL9, TSPAN2, MT1E, ZNF682, CCDC80, SMAD9, ARSD, ZMYND11, TAMALIN, SERTAD2, JUN, DXO, ZNF587

Column: pcbi.1010761.s009.xlsx-Fib_GEMs-V2816
Genes (16): ECM2, TGFBR3L, CEP57, TMEM143, SH2D3A, PPOX, FAM193B, TYK2, THAP6, IFRD1, BORCS5, DNHD1, DDX10, YBX3, BCOR, PHKG1

Column: pcbi.1010761.s009.xlsx-Fib_GEMs-V2817
Genes (15): SARDH, PREX1, COP1, ENO3, CYBRD1, MDK, KDM3A, C18orf32, C3orf38, LACTB, RIGI, RALGAPA2, PTGER4, YJEFN3, ZNF701

Column: pcbi.1010761.s009.xlsx-Fib_GEMs-V2818
Genes (16): SH3TC1, ZNF397, PDGFRL, ZNF525, VPS13B, CD40, ARHGEF9, COG2, APOM, SGSM2, FKRP, ZNF813, ADRB2, CC2D1A, ECD, MADD

Column: pcbi.1010761.s009.xlsx-Fib_GEMs-V2819
Genes (17): KLK10, AGL, SUCO, NBPF9, AFTPH, ANKDD1A, ZNF585A, SLC23A2, MAL2, ZNF721, ZNF148, CTSB, CLDN7, L3MBTL3, UBR3, RIC1, HGS

Column: pcbi.1010761.s009.xlsx-Fib_GEMs-V2820
Genes (18): DKK1, BRSK1, MYBL2, ZNF302, ADAM15, DNAJC16, CEBPD, GRN, NRGN, CKLF, PDLIM4, IL1A, ZSWIM6, GAS6, TMEM45A, ZBED4, HSD17B7, ABAT

Column: pcbi.1010761.s009.xlsx-Fib_GEMs-V2821
Genes (15): TRAFD1, AGAP6, MLLT10, ZNF688, PCBP3, HES1, LYPLAL1, SFMBT2, KCTD2, ZNF668, ZNF121, BCKDHA, TLNRD1, SULT2B1, PCGF3

Column: pcbi.1010761.s009.xlsx-Fib_GEMs-V2822
Genes (13): VCPIP1, SEC24D, TDO2, ACOX1, ZNF784, PPP1R12B, BRICD5, SPNS2, POLG2, DOCK9, ASNS, FAM193A, STAM2

Column: pcbi.1010761.s009.xlsx-Fib_GEMs-V2823
Genes (16): NCOA2, ARFGEF1, ARHGEF2, TMUB2, DENND4B, TNRC6C, CDKAL1, MT1G, VPS50, PSME4, CD8B, PPIF, LRRC32, STAU2, CLEC11A, MIB1

Column: pcbi.1010761.s009.xlsx-Fib_GEMs-V2824
Genes (17): P4HTM, CXXC1, ZNF8, CAMKK2, MTMR11, KCTD7, LIN37, SCRN2, RUBCN, CCNG2, SLC8B1, TIA1, GPX2, COL5A3, FAM167B, FBXL5, CD72

Column: pcbi.1010761.s009.xlsx-Fib_GEMs-V2825
Genes (15): C3, ZNF595, NUAK1, ZIK1, PTGDS, PPP1R10, MAML3, N4BP1, ZBTB43, TFCP2, TMEM71, TNFSF10, USF3, FAM117B, SYS1

Column: pcbi.1010761.s009.xlsx-Fib_GEMs-V2826
Genes (17): DAAM1, CXCL3, TTC12, SPRR2F, TMED8, ZNF525, PKIG, NDE1, ARHGAP18, LTB, ZKSCAN2, BMPR2, SIPA1L1, CRABP2, TUG1, PIGR, GBP5

Column: pcbi.1010761.s009.xlsx-Fib_GEMs-V2827
Genes (17): ZNF257, RAB12, HRH2, GM2A, USP53, SFRP1, BOD1L1, TMF1, FOSB, ZNF566, XRN1, ST3GAL1, TMX3, CCDC126, TSPYL2, ZNF275, PAQR6

Column: pcbi.1010761.s009.xlsx-Fib_GEMs-V2828
Genes (14): RAI14, DIP2B, GPR82, UBE2S, TAOK1, UBQLN2, CA13, KIAA1958, KPNA6, TMEM229B, EBLN2, KIF21B, MAP1LC3B2, TUBB4B

Column: pcbi.1010761.s009.xlsx-Fib_GEMs-V2829
Genes (17): SLC37A3, FBXO42, SWAP70, MAN2A2, CPNE8, C2orf69, AGTPBP1, PCED1A, ARFGEF1, EXD3, NBPF15, NICN1, USP38, LRRC7, RREB1, MCPH1, SAP25

Column: pcbi.1010761.s009.xlsx-Fib_GEMs-V2830
Genes (15): ARL5B, IGF1, ZNF554, MMAA, HACD4, COG1, PTGER2, ABCC1, TOP3B, HNRNPLL, CUL4A, HIVEP2, SMG5, SUZ12, CEP290

Column: pcbi.1010761.s009.xlsx-Fib_GEMs-V2831
Genes (17): ATP6V0A1, POLR1F, SLC26A11, CHMP6, GAS1, PBX2, EIF3C, OTUD1, SYT15, ZNF10, ANO9, TNFAIP2, AGFG1, DBF4B, ZNF395, KANK3, WDR5B

Column: pcbi.1010761.s009.xlsx-Fib_GEMs-V2832
Genes (15): MMS22L, RIPK3, GALNT7, NAAA, SMCR8, NEMP2, MCM3, ZNF829, H2AC8, ATG16L1, PRKAB2, DLC1, TAOK2, MICU2, NUP50

Column: pcbi.1010761.s009.xlsx-Fib_GEMs-V2833
Genes (14): GAPT, APOE, CCDC3, ACSL1, FAABTP, PARP6, BTBD9, BAG3, MFSD8, PPIF, NUP98, PDE4A, EGFL7, EP300

Column: pcbi.1010761.s009.xlsx-Fib_GEMs-V2834
Genes (18): C3orf62, SLC7A11, PXYLP1, MLLT3, DPYD, STAP1, EPB41L3, ZDHHC18, SSX2IP, MROH1, EBI3, AFAP1L2, CUL4B, PILRB, PCID2, FAM43A, LIPT1, TOP3B

Column: pcbi.1010761.s009.xlsx-Fib_GEMs-V2835
Genes (13): PTPRN2, SGK1, SAMD1, RPA4, ACVRL1, ZEB2, CCDC80, GNPAT, WDR37, PHC3, LMBRD2, ARIH1, USP12

Column: pcbi.1010761.s009.xlsx-Fib_GEMs-V2836
Genes (18): SSX2IP, MT1H, EPB41, UVRAG, QTMAN, NLRX1, TBKBP1, TBC1D31, BRAF, XPO6, SRGAP2B, ARAP1, NT5C3A, TAGLN, ZNF891, TCEAL9, ARMC5, FHOD1

Column: pcbi.1010761.s009.xlsx-Fib_GEMs-V2837
Genes (15): HSPG2, ADNP, PTAFR, WFDC2, STAM, COL4A1, SPARC, ELAPOR1, AMT, ARSD, L3MBTL4, KCNJ2, MOAP1, SPON2, TUBD1

Column: pcbi.1010761.s009.xlsx-Fib_GEMs-V2838
Genes (14): RAD51B, SLC16A11, EIF4E3, ACE, ENTPD4, SCT, TTC12, PLEKHA2, ITCH, DNAH1, QTMAN, MMAA, DCP1B, TFPI

Column: pcbi.1010761.s009.xlsx-Fib_GEMs-V2839
Genes (15): TENT5C, CDK12, ZNF703, CAVIN1, GALK2, GPX2, SERPINI1, PKIG, USP11, ZNF394, ORC2, CCL2, IDNK, NAA16, PPP6R2

Column: pcbi.1010761.s009.xlsx-Fib_GEMs-V2840
Genes (19): CLK2, HCFC2, ITGA1, GPNMB, LIPE, CEP126, TTPAL, MTMR3, MSI2, JADE1, ZNF654, NCF4, LAYN, F2R, H2AC8, AFF3, IGIP, AGL, HTRA3

Column: pcbi.1010761.s009.xlsx-Fib_GEMs-V2841
Genes (18): TMEM116, GCC1, BATF3, ARL17A, LDLRAD4, MIS18BP1, ITGA10, TENT2, HDIP1, OPRL1, ZFAT, NTNG2, TPRG1, KIF13B, RNF169, THAP5, PHF7, TNFSF15

Column: pcbi.1010761.s009.xlsx-Fib_GEMs-V2842
Genes (12): CRCP, FSTL1, PHF8, PALMD, KIAA0513, PCED1A, TGFBR3L, SMAD7, LILRB4, LRIG2, BEX4, ZFYVE28

Column: pcbi.1010761.s009.xlsx-Fib_GEMs-V2843
Genes (18): SLC38A7, TCAP, ZNRF1, TNIP3, TFR2, LSR, SMCO4, NEK4, COG2, TRIM52, SGSM3, POLD4, UGGT1, LGALS7, POFUT4, HARBI1, TYK2, MPV17L

Column: pcbi.1010761.s009.xlsx-Fib_GEMs-V2844
Genes (17): STMN3, IER3, SLC45A3, SNIP1, PNPLA6, MTFP1, ABHD13, HS3ST1, EXOC6, GSDMB, GPATCH1, RHOV, URGCP, TECPR1, RGCC, MTHFR, KAT7

Column: pcbi.1010761.s009.xlsx-Fib_GEMs-V2845
Genes (17): ARK2C, RHOT1, MRGPRF, CD74, ZNF692, HPS4, PLEKHF2, AHCYL2, OAS3, TUBGCP6, UQCC5, RFTN1, FBXO9, HOMER1, GLE1, SLC25A37, ADAM28

Column: pcbi.1010761.s009.xlsx-Fib_GEMs-V2846
Genes (18): SLC25A40, DUSP5, SYNM, NFIL3, HS3ST3B1, F2RL3, XPNPEP3, CEBPB, ZNF554, PCDH1, ZNF383, ARHGEF3, KYNU, ABI3BP, CXXC1, TPRG1, HPS4, POU2F2

Column: pcbi.1010761.s009.xlsx-Fib_GEMs-V2847
Genes (16): PSEN1, PTX3, TRPM2, TTC32, RUFY1, WARS1, LOXL1, PLPP1, FAR1, PCED1A, SOSTDC1, GTF2IRD2B, CTDSPL2, IVNS1ABP, ARMCX5, BAG5

Column: pcbi.1010761.s009.xlsx-Fib_GEMs-V2848
Genes (18): CALML5, FLVCR2, CPNE8, GADD45G, F5, IRF2BPL, APOM, HEATR3, IPCEF1, SPEN, CSGALNACT1, TXNDC11, SGK1, PIK3R1, PTGER4, SETD7, DKK3, CEP78

Column: pcbi.1010761.s009.xlsx-Fib_GEMs-V2849
Genes (17): S100A6, RASA2, FBXO21, SPMIP4, POU2F1, BTG1, ANKRA2, GPS2, ZNF597, CNKSR3, H1-2, ZNF345, LY6K, SRBD1, HHAT, SDC2, KCNJ2

Column: pcbi.1010761.s009.xlsx-Fib_GEMs-V2850
Genes (16): N4BP3, AHCYL2, ZNF180, CHD8, PCNA, TMTC1, CDKN2C, NIPAL3, FSAF1, PTPRJ, PLXNC1, BAG5, CRLF3, PLAGL1, TAOK2, CHUK

Column: pcbi.1010761.s009.xlsx-Fib_GEMs-V2851
Genes (17): UBA1, FBXO34, ATP8B4, DHRS3, RASA4, CBLL1, ZNF227, SLC6A6, GDF15, ACSM3, TENT4B, SFI1, DUSP22, C2orf76, S100A4, SPNS3, MCRIP2

Column: pcbi.1010761.s009.xlsx-Fib_GEMs-V2852
Genes (18): GTF2B, RNPC3, FLVCR1, GMEB2, CLDN15, BACH1, TEP1, HDDC3, CD68, CALD1, TOR4A, DCP1A, SLC6A16, UGCG, ZC3H7A, TTC21B, NMT2, FOXO3

Column: pcbi.1010761.s009.xlsx-Fib_GEMs-V2853
Genes (16): IPMK, NAP1L5, ZNF384, CRTC3, IRF2BP2, NR4A2, CNOT8, TNFRSF17, PRIMPOL, KIF21A, COL1A2, TAF1A, MOB1B, ZNF765, UBR2, TAS2R4

Column: pcbi.1010761.s009.xlsx-Fib_GEMs-V2854
Genes (18): TUBGCP6, HIPK1, GNA15, ITK, S100A13, BAG5, MXD1, ARHGEF11, IREB2, H2BC5, S100A11, TXNRD1, TAF1A, SLA, HACD1, AKAP7, RCHY1, BCL6

Column: pcbi.1010761.s009.xlsx-Fib_GEMs-V2855
Genes (17): NBPF10, SMG5, POLI, ANKRD36, SCYL3, SEL1L, DEFB1, MZF1, SLC25A24, MTO1, CSF1R, TAF13, PROX1, ZNF829, PHKA2, UBE2Q1, SLC27A3

Column: pcbi.1010761.s009.xlsx-Fib_GEMs-V2856
Genes (14): MGST2, ITK, CD59, HIRA, ANKRD17, METTL17, SERTAD2, CLDN14, UBA1, CRTC2, SLFN12, SLC25A45, LTC4S, PRR4

Column: pcbi.1010761.s009.xlsx-Fib_GEMs-V2857
Genes (13): COL9A3, PPP1R21, RAB27B, IRF9, ATMIN, ITPKB, TNC, CATSPER1, RUNX1, APOBR, DUSP16, HIPK3, HES1

Column: pcbi.1010761.s009.xlsx-Fib_GEMs-V2858
Genes (16): ATG16L1, ZNF10, IL9R, ITGB4, ARHGEF11, PPM1M, SF3B3, APOM, TRAPPC2, SUCO, FYRD1, ATXN1L, PRRX1, KDM5D, ZSWIM1, EME2

Column: pcbi.1010761.s009.xlsx-Fib_GEMs-V2859
Genes (18): ZNF160, TMEM41B, SH2D3A, GPANK1, TOP3A, AFTPH, ANKRD28, ZSCAN25, ZNF829, S100A6, NUP43, CDK12, LTA4H, MOB1B, HSF4, NAA16, FHIT, POGK

Column: pcbi.1010761.s009.xlsx-Fib_GEMs-V2860
Genes (17): SF3A1, HELB, LRP1, UPF3B, SDCBP2, ATR, IFITM10, GCLM, ZNF563, ULK2, RNF6, POLR3E, PUS10, PRR5L, INPP4A, SCAI, ZNF845

Column: pcbi.1010761.s009.xlsx-Fib_GEMs-V2861
Genes (15): LSR, SCN1B, GAK, NTNG2, PLXND1, MRPL53, GFOD1, DHX38, RBM12B, FBXO3, AMN1, SYNM, LHFPL6, SOX18, FRMD4B

Column: pcbi.1010761.s009.xlsx-Fib_GEMs-V2862
Genes (19): OAS2, PNPLA6, CCDC180, ATAD2B, POLR2A, IQCB1, ZNF611, TRIM8, BLTP3A, FPR2, SYNGR1, TMEM244, PTPRS, RHOU, NIPBL, GPR183, TUT7, RRM2B, DHRS3

Column: pcbi.1010761.s009.xlsx-Fib_GEMs-V2863
Genes (16): C1orf56, WDR82, ALDOC, TTL, PHACTR1, AKR1C2, CCDC50, OTUD1, MIA3, HOXB2, DHX58, ARHGAP17, ZNF800, TMEM131L, MESP1, SATB1

Column: pcbi.1010761.s009.xlsx-Fib_GEMs-V2864
Genes (18): DUS2, FNDC3B, TMEM191B, ZFP14, RPA4, PPM1A, ANKRD44, TPM1, GATAD1, BLOC1S3, LPCAT2, BLTP2, GABARAPL1, TMEM245, LGALS8, KIAA1143, FOXK2, PATJ

Column: pcbi.1010761.s009.xlsx-Fib_GEMs-V2865
Genes (17): OSCAR, HPS1, SECISBP2L, ZNF276, ZNF816, BCKDHA, VPS9D1, SERPINB9, MEF2D, TYW1B, ACOX1, MTM1, KCTD12, TAMALIN, S100A7, CEP128, KAT6A

Column: pcbi.1010761.s009.xlsx-Fib_GEMs-V2866
Genes (16): LYRM9, SLC16A11, IRAG1, TAB3, CH25H, AKAP7, ANXA1, RALGAPA2, YOD1, RNF44, ARMH1, KLF8, TRIM25, OTULIN, SCAMP1, ENDOV

Column: pcbi.1010761.s009.xlsx-Fib_GEMs-V2867
Genes (15): S1PR3, ZNF770, KLF11, ARL17B, H1-4, NRF1, DHX34, LMBRD2, ITPKB, HK2, ZNF587, CIC, COL1A1, INPPL1, THAP6

Column: pcbi.1010761.s009.xlsx-Fib_GEMs-V2868
Genes (15): NOTCH2, MED17, NREP, SUPT3H, ADHFE1, CEP126, EMP1, BMAL1, CXCL14, RHOB, CFP, TSPAN5, ARSB, C15orf40, ZNF2

Column: pcbi.1010761.s009.xlsx-Fib_GEMs-V2869
Genes (18): NR4A2, SOWAHD, GNL3L, CLDN5, CXXC5, NCF4, TPP2, ZNF684, OTULIN, TAF3, ABTB3, CD72, TMEM158, MAP9, SNX27, JSRP1, ANKRA2, ZNF585A

Column: pcbi.1010761.s009.xlsx-Fib_GEMs-V2870
Genes (17): CLDN14, VTI1A, NUPR1, CENPC, PCGF3, CUL3, ST8SIA4, CYSLTR2, INO80B, GOLGA4, ARHGAP26, PRKAB2, MYBL2, DHX57, RAB5B, ZBTB25, CRTC3

Column: pcbi.1010761.s009.xlsx-Fib_GEMs-V2871
Genes (16): RARA, JCHAIN, TTF1, ITIH5, KRABD2, FBXO11, FCSK, DNAJC13, KRT5, KLF10, DIP2A, LATS1, JHY, DCAF5, VAMP1, FCGR1A

Column: pcbi.1010761.s009.xlsx-Fib_GEMs-V2872
Genes (18): ENG, SFR1, CKM, LTBP4, MTMR10, ZNF682, VPS52, KIN, SYK, ARMC8, PABIR2, ZNF587B, TNFRSF10A, FOLR3, EVI5L, RELL2, APBB3, GALNT1

Column: pcbi.1010761.s009.xlsx-Fib_GEMs-V2873
Genes (17): ZNF703, SDC2, CDC14A, THAP1, ERN1, ATXN1L, EID3, FXYD1, CLN8, RBM33, SMIM8, PPM1A, CSF2RA, H3C10, NATD1, TRIB3, GCLM

Column: pcbi.1010761.s009.xlsx-Fib_GEMs-V2874
Genes (15): DUSP4, KDM4B, LYN, IGFBP4, KPNA6, RHOB, CLDN4, PLEKHG2, MLH3, STYX, ADNP, PPM1F, DNAJB4, SEMA4A, RCOR1

Column: pcbi.1010761.s009.xlsx-Fib_GEMs-V2875
Genes (17): MINDY2, RAB2B, CAVIN3, CACUL1, SLC30A1, KLF12, SPRR3, ZNF525, KBTBD8, ASCL2, AEBP2, PLCXD1, NRP2, LRRN3, SLC2A11, SMAD7, CLU

Column: pcbi.1010761.s009.xlsx-Fib_GEMs-V2876
Genes (16): SPRR2A, CAPRIN2, RDH13, MYSM1, LIPT1, ZNF615, TRIM73, FBXL5, NCOA2, TMCC3, ARSD, THEM4, ANGPTL2, TATDN2, ZNF738, IER3

Column: pcbi.1010761.s009.xlsx-Fib_GEMs-V2877
Genes (18): ETFBKMT, GSTP1, TRMT6, FBLN1, ATM, HTRA3, AGAP6, MGRN1, SEPSECS, OSBPL11, RIMKLB, SPEF2, RTKN2, MBTPS1, DNAJB1, RNFT1, CBX7, CES1

Column: pcbi.1010761.s009.xlsx-Fib_GEMs-V2878
Genes (16): GNA13, PHLDB3, RFWD3, ZNF468, SP140L, ZSWIM9, OTUD1, PPP1R14A, STAM2, ZNF2, SLC26A11, HERC3, PTPRG, SLCO3A1, INTS8, UBE4A
